Gene lists read by software from the paper's tables and supplementary files (Rummagene). Names were converted to human gene symbols, whatever the organism studied; row order is not kept.

Genes (859): CCDC85C, RPL28, ERF, PSMA6, LMO4, MAGED1, KRR1, ADNP, WIZ, MED10, CABIN1, ASXL2, MRPS9, MAZ, MCRS1, PRRC2A, MECOM, RFLNB, UNK, E2F3, SIN3B, SMARCA2, KDM1B, BLM, ALMS1, TFCP2, ZHX1, L3MBTL2, L3MBTL3, GRPEL1, PCBD1, RAD21, HDAC5, MRPS7, BCOR, MRPS24, RPS24, SNW1, ZNF507, TIMM9, NOP56, ACTR6, DPF3, ZBTB7A, MSL1, SKP1, CREB1, PTCD3, RAD54L2, ZNF148, ATXN7L3, ZNF608, YY1AP1, CCDC138, NR2C2, SALL2, RPL34, AGO3, SMCHD1, NCOA2, HOMEZ, FTSJ3, GATAD2A, PGRMC1, PCMT1, DIS3L, BRD8, SOX9, UBE2I, SRRT, HIPK2, RYBP, RACGAP1, SINHCAF, SMARCD1, PPP2R1A, TTC31, PYGO2, ZNF521, LIMA1, ZKSCAN3, ZNF471, LRRC59, CSTF1, TARDBP, ZNF609, TFAM, HELZ, ING3, N4BP1, TNRC6A, DMAP1, REXO4, LHX8, NBN, ZFP30, ZMIZ2, XRN1, ZNF536, SUMO1, HAUS4, ATXN2, RAD18, USP27X, MRPS2, MRPS22, ZNHIT1, IRF2BP2, RXRA, ELF2, RCOR3, DEAF1, NUP214, GPATCH8, FOXK1, ZBTB1, NAP1L4, DPY30, TCERG1, EIF4ENIF1, MRPS26, NPAT, TAF4, ZNF516, AKAP8L, PIAS2, COPB2, ZNF691, ZBTB21, TAF1, SEC24B, TBP, ACTL6A, YY2, PCGF3, PHB1, BRMS1, CCDC86, ZNF644, COPB1, CALML5, PCBD2, EXOC4, TFAP4, THOC7, SIRT1, RFXANK, GTF3C3, NFKBIE, SEC13, LARP4B, WBP11, ZNF281, RMP64, CHD3, MED17, RPL36AL, SIX4, RLF, MYBL2, RPL36A, UBE2O, MCRIP1, SMARCA4, CCNA2, IRF2BP1, SOX13, HMGB2, TNIP1, ZBTB10, GMEB1, CEP192, DHX36, ZEB2, ECH1, AUTS2, KDM1A, UBXN7, MED15, SDAD1, CNOT11, RBM10, WDR1, AGO2, CYLD, PCGF1, ZNF143, HOXA10, SPATA2, ISL2, ELF1, SMG5, NFIB, LLPH, TEAD1, RPL37A, FILIP1L, RBM34, NFKBIA, SQSTM1, SALL1, MIER1, CBX2, TRAPPC3, JUN, TIMM13, TRAPPC9, ZMYM4, DTNA, PRRC2C, RCOR1, ZNF121, HMGB3, ETV6, TOP1, MIDEAS, BCL9L, GTF3C1, JUND, SP1, UBTF, LIN9, FBRSL1, PHC3, IKZF3, MORC2, GTPBP1, RBM12, CCDC174, PWP1, MRPS14, BEND3, ESS2, SUPT7L, ATP2A2, ZNF318, UPF1, TADA3, SMARCE1, LENG8, RPS17, NACC1, WDR33, ARHGAP32, RRP15, RRP1B, PCGF5, RBM27, EIF6, UBAP2, CACYBP, ZMYM2, PRDM16, SUPT20H, RAB8A, MRPS11, TNPO2, NUP62, THAP11, YAF2, STAU1, MBNL1, RBM6, EBNA1BP2, CHD6, CANX, TCF3, MFAP1, SS18L1, PRCC, MRPS10, OGT, ZNF607, TCF4, CDC37, MSANTD2, CREBBP, RBM4, ZFP91, UBN1, SMC3, SLU7, LARS1, GATA4, ATN1, NOL4L, ZNF24, RREB1, ATF1, LSM14A, MPRIP, ZNF3, USP22, HADHA, RBBP6, ZNF687, TAF6, CHD8, VBP1, PPIL1, NFYA, RAVER1, PBX1, TCF7L2, EHMT2, LDB1, WDR5, NUMA1, PHF6, LTV1, MTA3, NCOR1, CNOT10, INO80, INO80C, KAT2B, MRPS5, TLE1, ARNT, PPIL2, VEZF1, HOXC9, GATA6, KMT2B, SUFU, ZNF462, MYH14, UCHL5, COX4I1, RPL26L1, KAT8, IRF2BPL, TANGO6, RC3H1, TPM3, MEF2D, RPN1, ASH2L, HOXD11, DPF1, SKI, PBX2, LSM14B, TRMT1L, CHD7, TADA1, PHB2, DCP1A, PACSIN2, ZNF629, YLPM1, TBL1X, INO80E, TAF3, CEP131, ASNSD1, RPL7L1, GON4L, MED8, CHD5, DDX18, HIRA, SMARCC1, IKZF5, NUP98, EDC3, VPS72, RFX1, SUGP1, TFDP1, BRD7, RELA, COPE, FLI1, MARF1, ZSCAN21, E2F6, ZNF592, ZNF503, GATAD2B, NFIA, MRPL47, TLE5, PPP6R1, NKX2-5, ATXN7, DDX52, TRIP6, YEATS2, FUBP3, TAF8, SMARCC2, SSBP1, RASSF8, ARID1A, MEF2C, EP400, LARP4, MRPS16, ZBTB40, RFXAP, ZNF420, SVIL, PSMA4, TNIP2, YY1, ING1, MYO1B, VDAC1, IGF2BP3, TFIP11, DLX6, ANKRD17, NIFK, IGF2BP2, MYO1D, TBL1XR1, SUPT3H, ATF7IP, CBX1, DDX10, PROSER1, SOX5, INTS12, UTP14A, BANP, AP2M1, EMD, CNOT2, MNT, PRDM2, PDIA4, ARPC3, NAT10, HDAC3, BCAP31, TET2, DDX24, SETDB1, ZFHX4, SS18, CPVL, RRP12, NCOA6, TCF12, NOC3L, QSER1, TCF20, DBN1, SUGP2, LASP1, SNRNP70, NCOA3, KAT14, FOXP1, BICRA, DYNLL1, USP11, UBAP2L, SS18L2, SLX4, PUM3, ING2, NIPBL, PTMS, RING1, ATXN1L, PRMT2IP, MNX1, RAD50, CD2BP2, DHX40, PPP1R13B, TRIM9, MRPS28, NFRKB, TAF6L, ZHX3, SEC16A, DNTTIP1, AKAP8, SPEN, RAI2, RGPD1, CNOT7, RACK1, UBN2, ARID3B, RFC1, PHF23, RBMS1, TRIM24, DDX27, ZBTB9, TADA2B, CPSF1, ARID3A, RNF214, MYO5C, ARID1B, DOT1L, BPTF, NFKBIB, MCCC2, MKI67, WDR83, TLE4, MAML1, ATXN7L2, PHF8, MYO1C, COPA, RBBP5, RECQL5, GIGYF1, MDC1, BSG, EPC2, MBD6, TPX2, NSA2, SCAF11, MED4, NFYB, PSMB5, CTBP1, DDX50, PYGO1, RPL13A, ZMYM1, MYL6B, HELLS, MOV10, PBRM1, ZNF217, TSHZ3, XPOT, SP2, EMSY, ZBTB33, TAF10, BCL7C, WDCP, RUVBL2, ZEB1, ARID4A, LIN54, CHLSN, SMARCB1, SATB1, LIMD1, NCOR2, OTUD4, IRAK1, ZBTB35, MORF4L2, ZNF451, ARID2, ZNF260, NEMP1, BCORL1, PATL1, DAP3, GIGYF2, CDC26, GMEB2, ZBTB14, STAT3, CTBP2, KHDRBS1, RBM25, SCAF8, MAX, KMT2C, CC2D1A, ZKSCAN4, RB1, SURF6, CNOT3, KAT5, KMT2A, ZNF512B, KRI1, YTHDF3, RAI14, RADX, YEATS4, PAXIP1, MRPS35, MORC4, NFIC, ZNF638, PDCD11, SMC1A, YAP1, FUBP1, GNL3, ARFGAP1, MLLT10, ZMYM3, KANSL2, SUMO2, RBPJ, EYA4, SAP130, GPS2, NR2C1, BBX, HSPA4L, R3HDM1, MEF2A, KIAA1671, FOXP2, MRTO4, RBM20, ZMIZ1, POLDIP3, CTCF, GATA2, S100A8, KANSL1, SMG7, ZMYND8, PCF11, NFIX, PPP6R3, HGS, BCL9, SP9, ARID4B, SETD1A, CXXC1, TAF5, SIN3A, TLE3, BASP1, B3GALNT2, POU2F1, PIAS1, R3HDM2, MRPS23, JMJD1C, NDUFA8, MRGBP, DCAF7, DYNLL2, TFPT, POLH, SPAG9, BRD9, MTA1, ATRX, CPSF2, GATAD1, SMARCA5, NUP54, OFD1, CASP14, RELB, CPSF7, DIDO1, RESF1, TIMM10, ASF1A, GNL2, SMARCD3, EDC4, ZC3HAV1, QKI, DPF2, BMS1, SLC1A5, ZNF709, LRIF1, PDS5A, CIC, RFX7, BACC1, CLP1, TRPS1, FBRS, DACH1, MRPL11, NOP2, KANSL3, PHF10, USP54, XRN2, RPRD2, SOBP, PUM1, DHX30, TP53BP1, SMARCD2, PRRC2B, GRN, HOXB9, PNN, DHX37, NUP88, TPM1, SSBP2, SRCAP, GABPA, KDM6A, PCM1, LAS1L, FOXP4, PUM2, MGA, FKBP4, NOP14, HCFC1, GTPBP4, EHMT1, TDP2, NCOA1, SEC24A, DDX54, MLLT1, PRR12, RBM28, ZNF512, BCL7A, CSNK2A2, MORF4L1, ARID5B, RSL1D1, ASXL1, GSE1, NKX2-4, SMARCA1, YTHDF2, SLX4IP, NKRF, NIP7, CFDP1, SGF29, SUDS3, MRPS34, SNRPD2, CPSF4, MRPS31, GLYR1, ZFR, PRPF40A, IGF2BP1, NOP53, PPP2R2A, MAGOH, SCAF4, RSRC1, NOP16, FOXK2, RPL26, BRMS1L, CDK11A, WASHC2A, NFKB2, SH3KBP1, MSN, CEP85, STAT2, FAU, IKBKG, MBD2, PTMA, ATP5PB, PALS1, MRPS25, DDX31, HIC2, TP53, KDM5A, PITX1, ABCD3, NUSAP1, TAB3, NOSIP, FOXC1, KCTD15, STAT1, FIGN, MBTD1, BRD2, PPM1G, PFDN1, RSBN1, TCF7, CDCA2, SLF1, BCL7B, TRIM33, BAZ1B, RIF1, PHF12, H1-10, ZNF146, TAF5L, INO80B, NOL4, VGLL4, HCFC2, MYL12A, EP300, KMT2D, TRRAP, RNF2, MLLT6, HSPA4, ACTR8, NPM3, CUX1, BAP1, PML, DCP1B, POGZ, MYO5A, RBM33, HMGB1, MCCC1, GARRE1, KIF23, HMG20B, KDM2B, ZFPM2, LIN37, SATB2, HOXC11, SEC23B, CCAR1, PPIL3, TMOD2, BCL11A, RBM11, TRERF1, MRPS18B, DBT, MBIP, PPIL4, ERCC4, TMOD3, TNRC6C, MTR, TFE3, FOXA1, CNOT1, KIFC1, ATXN7L1, UIMC1, CEP152, HMG20A, EYA3, TPM4, HIVEP1, GPATCH4, ZHX2, MRPS15, ATXN1
Column: 41467_2022_28341_MOESM4_ESM.xlsx-Sheet1-Unnamed_2
Caption: PPIs using the AP-MS method (Supplementary Data 1b, c and Fig. 1c–e). Of these, **2**  Supplementary Data 2

Genes (99): HNF1B, TLX1, LHX3, KLF8, GATA3, SP1, ELF2, KLF15, PAX2, STAT4, KLF10, ELF1, CPEB1, TP53, ETV7, SOX9, FEV, GATA2, ESR1, KLF5, PAX7, SMAD5, IRF9, FOXL1, ERG, TEAD1, IRF8, ELK3, KLF6, GCM1, IRF5, IRF1, VSX1, ELF5, ELF4, NFYC, NFIA, GATA1, ETV5, STAT3, GATA4, ETV6, SOX10, ELF3, NFIX, TAL1, LHX4, TF, LHX1, GLI2, KLF12, CREB1, KLF16, ISX, ETV3, NFIB, KLF3, ETS1, SOX17, E2F1, ELK4, ETV4, NFIC, PAX8, TBR1, FOXQ1, LHX8, FOXI1, FOS, SOX6, TEAD3, MYB, PPARG, MYC, SOX15, GLI3, KLF9, MYOD1, SP7, NFKB1, TLX3, IRF3, SOX4, RREB1, TLX2, LHX2, SOX2, SPZ1, TEAD2, PRDM1, PAX9, MEF2A, ZIC3, STAT1, LHX6, SOX5, KLF4, PAX6, IRF4
Column: 41467_2022_28341_MOESM3_ESM.xlsx-Supplementary_Data_1A_Baits-Unnamed_0
Caption: selected a representative set of 109 TF genes from different TF families (Supplementary Data **1a**)  Supplementary Data 1

Genes (109): KLF15, TAL1, ERG, NFKB1, FOXL1, TLX3, GCM1, NFIA, SMAD5, CREB1, ETV7, SOX2, GATA2, STAT3, CPEB1, ELK3, PAX7, FEV, TBXT, IRF8, FOXI1, KLF6, PAX2, IRF4, TP53, LHX6, NFATC4, GATA1, SOX9, LHX2, KLF3, KLF10, SP1, ESR1, EN1, ETV5, MYOD1, LHX1, IRF1, ELF5, ETS1, KLF9, TLX2, VSX1, SOX6, GATA4, HNF1B, YY1, STAT5A, SOX15, IRF9, KLF4, LHX4, PRDM1, HNF4A, NFIX, ETV4, GLI2, GLI3, KLF16, NKX2-5, IRF3, STAT1, ZIC3, ELF1, PPARG, ELF3, NFATC3, STAT5B, SP7, LHX3, MEF2A, TEAD2, PAX6, KLF12, MYB, ETV3, KLF5, KLF8, STAT4, NFIC, TEAD1, TLX1, SPZ1, ISX, FOXQ1, RREB1, ETV6, GATA3, SOX10, ELF2, NHLH1, MYC, NFIB, SOX4, SOX17, IRF5, NFYC, HNF1A, LHX8, PAX8, SOX5, FOS, TBR1, PAX9, E2F1, ELK4, TEAD3, ELF4
Column: 41467_2022_28341_MOESM3_ESM.xlsx-Supplementary_Data_1A_Baits-Unnamed_2
Caption: selected a representative set of 109 TF genes from different TF families (Supplementary Data **1a**)  Supplementary Data 1

Genes (102): CREB1, ELF5, KLF12, ERG, KLF5, TAL1, LHX1, IRF5, ETV4, ETV3, SP1, GLI3, CPEB1, TEAD3, STAT3, NFIC, GLI2, ETS1, NFIB, ELF4, LHX4, LHX2, NFATC4, GATA3, IRF4, MEF2A, KLF9, SOX10, ESR1, SOX5, LHX6, TEAD2, IRF8, FOXL1, ETV7, STAT1, GCM1, NFIX, SOX15, SOX17, GATA1, NFIA, ISX, PAX6, RREB1, TLX3, NHLH1, YY1, SPZ1, NFYC, PAX2, ELK3, MYOD1, ETV6, FOS, KLF8, TLX1, PPARG, ELK4, LHX3, KLF3, HNF1A, KLF10, SOX6, IRF9, PAX7, GATA2, LHX8, ELF2, ELF1, IRF1, SOX4, PAX9, TLX2, EN1, NFKB1, KLF15, FEV, KLF6, PRDM1, TBR1, MYC, KLF16, NFATC3, ETV5, E2F1, ELF3, FOXQ1, PAX8, SOX2, MYB, SOX9, HNF4A, STAT4, KLF4, TBXT, SP7, HNF1B, FOXI1, VSX1, TEAD1, SMAD5
Column: 41467_2022_28341_MOESM3_ESM.xlsx-Supplementary_Data_1B_BioID-Unnamed_2
Caption: selected a representative set of 109 TF genes from different TF families (Supplementary Data **1a**)  Supplementary Data 1

Genes (85): TP53, TLX3, TLX1, LHX6, GATA2, STAT4, ETV3, IRF1, ETS1, MYC, STAT1, ELF3, TEAD1, SOX5, SPZ1, LHX1, KLF15, IRF5, SOX2, GATA3, IRF4, SOX4, ETV4, ELF5, STAT3, PAX8, ETV5, FEV, ETV7, GLI2, CREB1, SOX15, KLF3, VSX1, KLF12, TEAD2, IRF8, FOXQ1, NFKB1, NFYC, SP1, HNF1A, NFIC, ISX, KLF6, ELK3, LHX3, TAL1, ETV6, HNF1B, NFIA, TLX2, LHX4, NFIX, SOX6, LHX8, KLF9, ZIC3, NFIB, ELF4, GCM1, ELF1, HNF4A, MYOD1, LHX2, GATA4, PRDM1, IRF3, PAX7, E2F1, ERG, KLF10, CPEB1, GATA1, TEAD3, KLF5, GLI3, PAX6, ELK4, KLF4, ELF2, KLF8, KLF16, FOS, SP7
Column: 41467_2022_28341_MOESM3_ESM.xlsx-Supplementary_Data_1C_AP-MS-Unnamed_0
Caption: selected a representative set of 109 TF genes from different TF families (Supplementary Data **1a**)  Supplementary Data 1

Genes (94): ETV4, SOX15, YY1, KLF10, KLF15, TBXT, MYOD1, HNF1B, PRDM1, CREB1, EN1, KLF12, ELF1, NFKB1, FOXQ1, IRF8, LHX4, LHX2, NHLH1, GCM1, NFATC4, SPZ1, PAX8, ETV3, ELF4, STAT5B, ETS1, PAX7, SOX6, NFIA, ETV7, HNF4A, SOX5, IRF5, KLF8, GATA1, ISX, FEV, FOS, NFATC3, CPEB1, NFYC, ELF5, GLI3, ETV5, TLX2, IRF1, SOX2, MYC, TEAD3, TEAD2, TLX3, ETV6, STAT3, KLF5, IRF4, STAT4, GATA2, NKX2-5, NFIB, ELF2, TAL1, ELF3, KLF9, TEAD1, STAT5A, LHX1, LHX6, STAT1, SOX4, GLI2, ZIC3, E2F1, KLF3, SP1, TP53, VSX1, ELK3, GATA3, HNF1A, LHX8, ERG, LHX3, PAX6, KLF6, NFIC, SP7, GATA4, NFIX, ELK4, IRF3, TLX1, KLF16, KLF4
Column: 41467_2022_28341_MOESM3_ESM.xlsx-Supplementary_Data_1C_AP-MS-Unnamed_2
Caption: selected a representative set of 109 TF genes from different TF families (Supplementary Data **1a**)  Supplementary Data 1

Genes (333): DDA1, CIRBP, HNF1A, HADHA, BAG2, SLK, PUM1, C1QBP, NOP16, GANAB, MAZ, TNIP2, CCAR2, NFKB2, CALU, GLI3, DLD, NFKB1, TMED2, VAPA, RHOT1, GTPBP4, COP1, EWSR1, MIDN, TRAF3, TLE3, DDX54, UQCRC2, KCMF1, ILF2, PHF8, CLPX, HNRNPR, XRCC5, BUD23, SUGP2, NOP56, VDAC3, LARP1, ZNF66, SRRM2, TECR, SPTBN1, ARF3, CSE1L, SSBP4, NFIB, TPM3, CCDC8, LRP6, CDKN2A, HAGH, VDAC2, ZMYM4, NFIX, UPF1, RPL14, TFPT, HDAC2, COPB2, CHCHD4, MAX, GNL3, NSUN2, UQCRC1, CTCF, EPDR1, RBM33, SEC13, RAB35, PTCD3, HNRNPL, BASP1, TFRC, FHAD1, EIF3C, SPOP, RGS11, RTCB, SMC1A, EIF3L, XRCC1, COX5B, PRDX3, STK40, STAT3, VDAC1, G3BP2, ID4, DDX24, PABPN1, EIF3F, RB1, GFPT2, TIMM13, ATXN10, NXF1, RBM25, STRBP, PTMA, XRN2, PCCA, SPAG9, BANF1, SSBP3, LBR, RAB7A, RAB1A, FHL1, EIF3D, MYO1C, PTMS, AGK, DPM1, TWNK, NOP14, DCAF5, EIF3I, PDCD11, CSNK2B, TRRAP, FBN2, GTF2I, MRE11, AKAP8, PSMD2, RELB, BLOC1S1, MOV10, PABPC3, NFKBIA, TPM1, TIMM29, HERC1, JUND, NFIA, IRS4, KIF7, PSMD4, SYMPK, PPP1CA, PABPC1, MYH10, PHB2, TCF12, PREP, REL, DHX30, UCHL5, EIF3B, CCT6A, PURA, TFDP2, TFDP1, PABPC4, PSMD7, FLOT1, TOP1, PRMT1, ZFR, NOC4L, SSBP2, HADHB, RAB8A, ADRM1, INO80, PSME3, ETV6, RPN2, PBX2, DDX56, PEG10, ABCD3, PSMD6, XRCC6, SMG1, HIC2, DDX18, DHX36, LRP2, SRP68, NUDC, NKRF, CALM2, PURB, P4HB, CCDC59, SLC25A10, NFIC, ZMPSTE24, FBXW7, MDM2, TRIP6, HMGB1, STRAP, PCNA, NME2, TBR1, NBN, PWP1, PHB1, PSMD1, ATP5PD, MSI2, DDX1, ZNF146, ELAVL1, RPN1, MCRS1, MCCC1, RHOA, FAT1, COX6C, COX5A, JUN, TP53, MYO1B, FLOT2, WDR48, HACD3, WDR20, NFKBIB, EEF1D, TCF4, CPSF1, RCN2, NUP93, STIP1, STAU2, TMED5, SYNE2, PCDH7, TAL2, USP9X, TLE5, TIMM9, XPOT, NOC3L, TFAM, PDCD5, G3BP1, AIMP1, PCCB, BCAP31, STAU1, MYO6, DDOST, NOP2, DDB1, STUB1, UBR4, CSTF2, TLE4, RBM28, TMED9, TIMM8B, EBNA1BP2, SIN3A, CTBP2, TLE1, UBN2, RRP1B, PPP6R3, NFRKB, HERC2, CMC2, CTBP1, EMD, GAR1, ISL2, PSMD3, CUL9, SURF6, ECH1, CDC42BPA, BAG5, TIMM50, RHOT2, RLIM, NME1, LAS1L, TRIB1, STT3A, RBM34, CUL7, PHF6, EIF3A, CNBP, CUL2, ERBIN, ATP5PO, SUFU, HACL2, NACA, RCN1, FBN1, SP2, EP400, EIF3H, NOLC1, JUNB, UBE2M, MYH14, PRPF19, EIF3E, OTUB2, PGAM5, MYO1D, MATR3, RRP12, DGKK, MAP7, TIMM10, SFXN1, MRS2, POLDIP3, LMO2, SMC3, DET1, TMED1, EIF3G, TPM4, SSBP1, LDB1, CPVL, MT-CO2, NFKBIE, PSMD8, AIFM1, DDX50, STMN1, RAD50
Column: 41467_2022_28341_MOESM3_ESM.xlsx-Supplementary_Data_1C_AP-MS-Unnamed_5
Caption: selected a representative set of 109 TF genes from different TF families (Supplementary Data **1a**)  Supplementary Data 1

Paper: PMC8828895 (part 2 of 2)
